Paper: PMC12129671
Gene lists read by software from the paper's tables and supplementary files (Rummagene). Names were converted to human gene symbols, whatever the organism studied; row order is not kept.

Column: 335_2024_Article_10091.nxml-Table_1-Gene
Genes (5): CNGB3 IQCB1 LRIT3 RPE65 RPGR
